Paper: PMC12083856
Gene lists read by software from the paper's tables and supplementary files (Rummagene). Names were converted to human gene symbols, whatever the organism studied; row order is not kept.

Column: v1.xml-Table_1-Ceramide_synthase
Genes (6): CERS1, CERS2, CERS3, CERS4, CERS5, CERS6
